Paper: PMC11003913
Source: Rummagene, which extracts columns of genes from supplementary tables. Genes are given as human symbols even where the study used another organism, and not in the table's order.

Column: 13353_2023_Article_824.nxml-Table_2-Epigene
Genes (150): RAD51 ATR BCOR MECP2 DNMT3B FOXP3 MBD5 ATRX PHIP BRPF1 ATM KAT8 BCORL1 KDM6B CHD3 ERCC6 TAF6 NSD2 SRCAP PRMT7 RPS6KA3 PHF21A CD40LG KMT2C KMT5B KMT2D AICDA TRRAP KMT2A FOXP1 KAT6A CTCF USP7 TET3 EP300 BPTF SETD1B MYSM1 KAT6B BRCA1 ZNF711 SATB1 OGT NEK9 PRKAG2 TAF1 CHD2 UBE2A LAS1L CHD1 ADNP ASXL2 TAF2 PHF8 RNF2 HELLS PRKCD EXOSC2 POGZ HDAC8 SPOP DPF2 ATN1 PCGF2 MSH6 KDM5B CUL4B AIRE MEN1 SMARCE1 VRK1 RAI1 CHUK KDM4B SATB2 HDAC4 SMARCAD1 ARID1B CDC73 SUPT16H CHAMP1 FOXP2 ASXL1 ASH1L HUWE1 CDC6 CTBP1 GDI1 SUZ12 ACTL6B SMARCD1 KANSL1 SET DNMT3A CREBBP DNMT1 BRWD3 KDM1A NBN WAC VDR CSNK2A1 ROGDI SMARCC2 ACTB NSD1 CHD7 PPP2CA SETD5 EED TBL1XR1 YY1 ELP1 ARID2 SMARCA2 SMARCA4 KMT2E KDM3B PMS2 SIN3A NIPBL MSL3 PADI3 SETD1A DDB1 KAT5 BRCA2 RNF168 KDM6A LBR EHMT1 SMARCB1 MITF EZH2 CUL3 TP53 BAP1 PCNA SETD2 ARID1A KDM5C GATAD2B MAP3K7 TLK2 RLIM CRB2 CHD4 ASXL3 ZMYND11 EYA1
